Paper: PMC11009394
Gene lists read by software from the paper's tables and supplementary files (Rummagene). Names were converted to human gene symbols, whatever the organism studied; row order is not kept.

Column: 42003_2024_6125_MOESM4_ESM.xlsx-Fig_3-Unnamed_14
Genes (9): ARHGEF18 ARHGAP10 ARFGAP3 ARHGAP18 ARHGAP5 FARP1 ROCK1 ARHGAP1 ROCK2

Column: 42003_2024_6125_MOESM4_ESM.xlsx-Fig_5-Unnamed_3
Genes (12): FN1 F3 CSRP1 FSCN1 CDC42 SDC4 TNC ENAH CCN1 MAP1B VASP SERPINE1
